Paper: PMC4525178 (part 2 of 4)
Source: Rummagene, which extracts columns of genes from supplementary tables. Genes are given as human symbols even where the study used another organism, and not in the table's order.

Column: ncomms8866-s3.xlsx-All_Pairs-HPMR_Receptor
Caption: Supplementary Data 2Curated and putative ligand-receptor pairs in human
Genes (515): PTPRM, TNFRSF19, NMUR2, GALR1, MTNR1A, ACKR5, KISS1R, TNFRSF10C, THBD, NTSR2, MC5R, EPHA2, CSF3R, MC1R, IFNLR1, AGR2, ACVR1, RYK, IFNAR2, PLXNB3, TNFRSF10A, ADIPOR1, PLAUR, SDC3, HTR2A, SORT1, ACKR1, GNRHR, TYRO3, MERTK, CCR9, GPR37, EPHA6, OR1E1, HTR7, CSF1R, HRH2, ITGA4, EPHB2, IL31RA, NEO1, UNC5A, KIR3DL1, MST1R, IL21R, C5AR2, LILRB2, PROKR2, IL1R1, PTGDR2, ADCYAP1R1, CCR2, CX3CR1, C3AR1, PROKR1, ENG, HTR5A, NPFFR1, TNFRSF10B, CELSR1, CLEC4M, FLT4, CCR5, PTCH2, ACKR3, NRXN1, HTR2B, XCR1, LRP2, FZD9, PROCR, IL10RA, OPRM1, IFNAR1, LPAR4, NRXN2, LHCGR, TNFRSF13C, S1PR3, KIR2DL3, IL10RB, CHRM3, ITGAD, NCSTN, CXCR6, MAGED1, CSF2RA, CD81, KIR2DS4, TSPAN1, HHIP, TIE1, ADGRL1, EDA2R, LILRB1, IL5RA, F2RL2, GPR75, NOTCH4, TBXA2R, CXCR5, KIR2DL1, DCC, F2RL3, LRP11, RXFP4, MGRN1, TNFRSF10D, FPR3, RAMP2, SELP, TNFRSF9, CD47, OLR1, TNFRSF14, PDGFRB, RAMP1, ITGB2, IL20RA, NPY1R, ERBB3, GPC1, IL2RB, TACR3, AVPR1B, TNFRSF11A, HFE, SCARB1, PLXNA1, TREM2, CNR1, EDNRA, CD44, GRM3, PDGFRA, TNFRSF17, IGF2R, GUCY2C, UNC5B, IL17RB, FZD1, TNFRSF11B, MET, SSTR3, PLXNA4, LDLR, FPR1, P2RY14, SCARF1, AGTR2, FLT1, GFRA2, OR1G1, AVPR1A, ITGA1, ITGA6, BMPR1A, SMO, CHRM1, ROR2, PTH2R, ATRN, IL1RAPL1, CNTN1, IL7R, PLXNA3, IFNGR1, HTR1A, EPHA1, TNFRSF4, AXL, LIFR, HTR2C, CMKLR2, RAMP3, NPR3, CCR8, BDKRB1, GHSR, IL23R, TEK, VIPR1, NPBWR2, GCGR, FSHR, NECTIN2, GFRA4, PLXNB2, SORL1, ITGAM, HTR1F, NMUR1, PLXNC1, ITGA2, ERBB4, IL13RA2, CD151, RXFP1, MRC2, F2R, TLR4, STRA6, CXCR4, IL9R, LPAR2, ADRA2A, CD3G, IL20RB, PTH1R, UNC5C, APLNR, F3, ITGAV, TFRC, KLRK1, LGR6, ADGRL4, MAS1, EPHB6, FGFR3, MRGPRX1, ITGA3, EPHB1, UTS2R, ITGAL, IL22RA1, FZD6, CD27, ADORA2B, GIPR, ITGB5, NPBWR1, ADRB2, TNFRSF12A, BOC, ADGRE2, ITGA5, FLT3, ITGA2B, NOTCH1, OGFR, PLXNA2, BDKRB2, LPAR3, HTR1B, RXFP3, ITGB7, IL2RA, GRM7, SSTR5, QRFPR, ADGRL2, SSTR1, ATP6AP2, KLRC2, S1PR5, LRP1, CCR10, CALCR, HMMR, IL6R, DRD4, TRAF2, KLRG1, SDC1, ACVRL1, LRP8, IL4R, ROBO3, CRLF1, BAMBI, DRD2, TLR2, PTPRD, HRH4, NCR3, ITGB3, NTRK2, OSMR, AGTR1, IL12RB2, CCR4, CNTNAP1, CCR3, CCKBR, NRXN3, EPHA5, KLRD1, GPR151, EDNRB, GHRHR, ITGA11, JMJD6, NPR1, BMPR1B, TNFRSF25, LRP6, CD63, CCR7, TLR7, GALR3, EPHA4, NECTIN1, TGFBR3, NPY2R, NECTIN4, GHR, SDC2, IL17RA, CMKLR1, LTBR, EPHA3, PTGDR, TGFBR1, ASGR1, GABBR2, ACVR2B, FGFR1, ITGB1, GUCY2D, NTRK1, IL15RA, KIR3DL2, IGF1R, EPHB3, SELE, TSHR, MC4R, AVPR2, EPHB4, NRP1, CRHR2, LRRC4C, ITGB6, GRM4, NGFR, NPR2, OPRK1, ITGAX, PRLR, SCTR, GRM1, DDR2, IL1R2, S1PR4, LRP5, TNFRSF13B, IL17RC, INSR, TNFRSF6B, GFRA1, RET, HCRTR1, TLR1, CNTFR, AMFR, MLNR, CCRL2, HRH3, TACR2, NTRK3, RXFP2, SSTR2, FZD4, PTPRU, KIT, ITGA8, FAS, ADGRB2, BEX3, TRHR, EPHA7, HTR1E, CD40, FGFR4, MPL, ADORA1, NMBR, CLEC10A, PLA2R1, TNFRSF1A, ASGR2, CXCR3, LEPR, ITGB4, EDAR, NRP2, BMPR2, PLXNB1, NPFFR2, MCHR2, PTPRZ1, ROBO4, HTR1D, PTPRF, PRLHR, IL18R1, UNC5D, VLDLR, FZD10, CSF2RB, KREMEN1, ITGB8, ACVR1B, IL2RG, ADRA2B, PTPRS, PLXND1, CRHR1, IL22RA2, SDC4, ITGA7, MUSK, ERBB2, CDON, EPOR, KREMEN2, GRPR, TNFRSF21, KLRC1, IL11RA, BRS3, PTPRA, EPHA8, ACVR1C, MTNR1B, LILRA3, CALCRL, FZD5, TRAF3, PTGIR, HTR4, IL12RB1, NPY5R, IL18RAP, MC3R, CD9, FZD2, ADGRG1, RTN4R, HTR6, GRM5, C5AR1, TLR9, TFR2, MRGPRX2, LRRC4, ITGAE, FZD7, LGR4, NPSR1, TNFRSF18, FGFRL1, CCKAR, HCRTR2, CCR1, ITGA9, FZD8, ADRB3, GLP1R, FPR2, CD36, LY96, F2RL1, ACVR2A, KDR, HRH1, ROBO1, SSTR4, AMHR2, LINGO1, FGFR2, P2RY12, ROBO2, ADIPOR2, CD93, CD82, NECTIN3, FZD3, OPRL1, CCR6, MC2R, TNFRSF1B, SELL, IL6ST, TACR1, ALK, IL3RA, ITGA10, GPR37L1, LGR5, KIR2DL4, DDR1, IFNGR2, OXTR, VIPR2, NOTCH2, EGFR, CD53, GLP2R, TNFRSF8, NOTCH3, CXCR2, GALR2, TGFBR2, IL13RA1, RPSA, GPR39, PVR, MCHR1, GFRA3, IL1RAP, PTCH1, NTSR1, GPR135

Column: ncomms8866-s3.xlsx-DLRP-Ligand_ApprovedSymbol
Caption: Supplementary Data 2Curated and putative ligand-receptor pairs in human
Genes (174): IL10, BMP7, IL12A, EGF, BTC, CXCL9, CXCL3, EFNA4, FGF5, IL3, HBEGF, TNFSF14, IFNA13, DLL1, DLL3, FGF3, EFNB1, TNFSF18, CCL2, CCL14, IL11, THPO, JAG2, LEP, NRG1, DLL4, IL12B, TNFSF8, FGF2, IFNA4, CXCL10, INS, DLK1, TNF, VEGFC, IFNA17, VEGFB, BMP8B, HGF, BMP5, IFNG, IFNA21, EFNA3, IGF1, CCL4, LIF, EFNB2, IL4, CSF3, BMP15, IFNA6, PGF, INHBA, IFNA10, TGFA, BMP4, EFNA2, JAG1, CXCL1, TNFSF9, CCL17, IL2, IL1RN, OSM, MDK, CXCL12, CCL26, CCL3, TNFSF4, NTF3, CXCL6, CCL24, CCL5, INHBC, IL6, IFNA7, FGF10, IL13, CXCL2, FGF13, CCL13, IGF2, IL15, PDGFA, FGF4, TGFB2, CCL27, IL17A, IFNA2, EREG, BMP6, CCL21, CNTF, XCL1, CLEC11A, IL16, FGF6, AMH, IFNB1, PPBP, PTN, INHA, FGF18, CCL11, CCL19, ANGPTL1, FGF8, ANGPT2, EFNA1, CCL8, PDGFB, FGF19, VEGFD, FGF1, XCL2, CX3CL1, IL9, IL1B, IL5, MST1, ANGPT1, TNFSF12, CCL20, EFNA5, CCL23, IL1A, FGF12, TGFB1, VEGFA, CXCL11, FGF16, FGF9, CXCL5, NGF, TNFSF11, FGF14, FGF7, IFNA14, BDNF, CCL22, AREG, INHBB, EFNB3, CSF2, FLT3LG, CXCL8, CD70, FGF17, IL18, CTF1, FGF11, TGFB3, CCL1, IFNA1, BMP3, IFNA8, CXCL13, IFNA16, CCL7, IL7, NTF4, BMP2, EPO, IFNA5, CSF1, CCL15, FASLG, CD40LG, CCL25, BMP10, IFNW1, LTA, TNFSF10, LTB

Column: ncomms8866-s3.xlsx-DLRP-Receptor_ApprovedSymbol
Caption: Supplementary Data 2Curated and putative ligand-receptor pairs in human
Genes (132): ACVR2B, IL12RB1, CSF2RA, FGFR2, PTPRB, EPHA8, NTRK3, TNFRSF11B, CCR2, KIT, PDGFRB, IL18R1, TNFRSF14, CCR6, TEK, IL13RA1, CSF1R, EPHA7, IL4R, KDR, IFNAR2, TNFRSF1B, ACKR1, CSF3R, BMPR2, EPHB4, CD27, OSMR, TNFRSF4, IFNGR2, IL10RB, TNFRSF9, NOTCH1, EGFR, CCR5, CCR9, NRP2, IL15RA, IL6R, IL1R2, EPHA2, IL9R, TNFRSF6B, ACVR1B, IL11RA, LEPR, MST1R, IL1R1, CXCR1, IL10RA, TGFBR2, IL18RAP, TNFRSF18, TNFRSF1A, CX3CR1, ACVR2A, FLT4, AMHR2, NOTCH4, IGF1R, PTPRZ1, FLT1, CCR1, BMPR1A, IL13RA2, INSR, EPHA3, CXCR5, CD4, CCR7, CD40, IL2RG, ACKR2, IL12RB2, TGFBR3, TNFRSF10B, CNTFR, CSF2RB, TNFRSF10A, TNFRSF11A, PDGFRA, TNFRSF25, FAS, NGFR, ERBB4, XCR1, IL3RA, EPHA1, EPHB3, CXCR2, CCR10, IL7R, TNFRSF8, CCR4, EPHA5, LIFR, IL2RB, EPHB2, CXCR3, FLT3, FGFR3, IFNGR1, BMPR1B, IL5RA, FGFR4, ERBB3, ACVR1, CCR3, MPL, TNFRSF10C, CXCR4, TNFRSF10D, IFNAR1, IL17RA, FGFR1, IGF2R, IL6ST, ERBB2, EPHB1, NRP1, LTBR, NOTCH2, CCR8, MET, IL2RA, NTRK1, EPOR, NTRK2, EPHA4, NOTCH3, TGFBR1, EPHB6

Column: ncomms8866-s3.xlsx-DLRP-Ligand_DLRPSymbol
Caption: Supplementary Data 2Curated and putative ligand-receptor pairs in human
Genes (172): LTA, TGFB3, IFNA10, CCL11, FGF9, BTC, PGF, CCL7, CXCL9, FGF8, FGF18, NTF3, BMP4, CCL1, MDK, IL12A, BMP7, TNFSF8, JAG2, CCL24, HGF, FGF5, TGFB2, BMP3, FGF2, BDNF, CXCL5, NTF4, EGF, CSF1, CXCL12, CD70, CXCL2, CCL26, CLEC11A, OSM, CSF2, IFNA16, IGF2, CCL13, IL12B, EFNA1, IL10, BMP5, CCL8, CXCL11, BMP8B, TNFSF10, INHBA, IFNG, DLL3, CCL20, BMP2, CCL22, CXCL6, FGF6, TNFSF4, IL9, DLL1, HBEGF, IGF1, CTF1, FGF7, CCL19, CNTF, FGF1, CCL23, IL15, JAG1, IL4, CD40LG, CCL21, PPBP, NRG1, FGF13, THPO, IL18, IL1RN, FGF10, EFNB1, IFNA7, IL17A, TGFA, DLL4, FGF17, VEGFA, INHA, ANGPTL1, IL3, TNFSF11, IFNA1, IL11, FGF4, ANGPT2, INHBB, VEGFC, XCL1, CCL3, EFNA4, BMP15, AREG, FGF12, IFNA13, IFNA8, IFNB1, EFNA5, PTN, TNFSF9, IFNA5, INS, NGF, IL1B, PDGFB, FGF3, EPO, CXCL3, PDGFA, CCL25, FGF16, LEP, IFNA17, CCL27, DLK1, IFNW1, BMP10, TNFSF12, EFNA2, CX3CL1, FGF11, MST1, IFNA6, TNFSF18, CSF3, BMP6, ANGPT1, IFNA4, EREG, FASLG, CCL14, XCL2, IL6, CCL15, EFNA3, EFNB3, IL5, LIF, CCL4, VEGFB, CCL17, TNF, IL16, FGF14, CCL5, LTB, IL1A, AMH, FLT3LG, CXCL13, CXCL10, IFNA14, CXCL8, IL2, VEGFD, INHBC, EFNB2, TGFB1, IFNA2, IFNA21, IL13, IL7, FGF19, TNFSF14

Column: ncomms8866-s3.xlsx-DLRP-Receptor_DLRPSymbol
Caption: Supplementary Data 2Curated and putative ligand-receptor pairs in human
Genes (129): BMPR1A, TNFRSF10A, CSF2RA, ERBB4, IFNGR1, ACVR1B, IL15RA, CSF1R, EPHA1, LIFR, IL1R2, PTPRB, CSF2RB, CCR2, IL18RAP, FLT3, TNFRSF10D, CD40, CNTFR, EPHA2, TNFRSF11A, TNFRSF1A, EPHA5, TNFRSF18, INSR, TNFRSF10B, IL7R, KIT, EPHA3, CX3CR1, IL10RA, IL10RB, IL13RA2, TNFRSF14, IL18R1, TEK, ACVR1, LEPR, CCR4, NTRK2, PDGFRB, CXCR2, CXCR5, IFNGR2, MST1R, EPHA8, BMPR2, PDGFRA, CCR7, TGFBR1, BMPR1B, TGFBR2, CCR1, IL6ST, CSF3R, IL12RB2, IL2RA, TNFRSF8, MPL, EPHB2, CD4, CCR10, IL5RA, ACVR2B, EPHA4, CCR8, CXCR4, NRP1, NRP2, KDR, FGFR4, OSMR, MET, FGFR2, TNFRSF9, TNFRSF1B, ACVR2A, IL2RG, IL11RA, IGF1R, EPHB1, EPHB4, CCR9, IFNAR1, IL2RB, EGFR, CD27, FGFR1, TNFRSF11B, TNFRSF10C, EPHB3, IL17RA, NTRK3, AMHR2, EPHB6, IL6R, IL1R1, IL12RB1, PTPRZ1, IL13RA1, TGFBR3, EPHA7, FAS, LTBR, IL4R, NOTCH3, NOTCH2, NTRK1, EPOR, TNFRSF25, ERBB2, TNFRSF4, NOTCH4, NOTCH1, FGFR3, IL3RA, TNFRSF6B, XCR1, CXCR3, CCR3, CCR6, ERBB3, IGF2R, NGFR, FLT1, IFNAR2, FLT4, IL9R, CCR5

Column: ncomms8866-s3.xlsx-HPMR-Ligand_ApprovedSymbol; ncomms8866-s3.xlsx-HPMR-Ligand_HPMRSymbol
Caption: Supplementary Data 2Curated and putative ligand-receptor pairs in human
Genes (410): CXCL16, PSPN, LAMA2, SEMA3C, CXCL2, HSPG2, PTH2, CD40LG, CCL15, LEFTY2, DLL4, PYY, FGF6, VTN, SEMA4D, COL18A1, LRPAP1, NPY, IL1B, VEGFD, IAPP, IL10, PLAU, PTH, MMP9, CCL14, ICAM5, QRFP, NRG2, PTN, GZMB, SLIT1, TGFB1, PSAP, NTN4, FSHB, BMP7, ADAM2, NTS, SEMA5A, LIF, IL24, WNT1, UCN, FGF5, RSPO4, IFNB1, APOB, GAD1, ICAM4, SERPINA1, ASIP, PDGFD, CALCA, EPO, CAMP, HLA-G, GH1, ADM, EFNA3, IGF2, FGF18, IGF1, CCL1, TGM2, AMH, NPFF, IL21, FGF8, NPVF, TNFSF12, CXCL8, SHANK1, MDK, SERPINE1, SELPLG, NTNG1, IL12B, CORT, NUCB2, OMG, HDC, MADCAM1, NRG3, UTS2, POMC, SEMA3A, DHH, EFNA1, IL2, IFNA1, SEMA3F, IL12A, F8, NTN3, LTF, BDNF, ICAM2, UCN3, GRP, GDF9, NPS, TNF, PROS1, AGT, TAC3, CCL2, F7, ANGPT1, IL5, CXCL9, WNT7B, APOE, NRTN, HLA-E, HLA-A, RSPO2, IL25, NPPB, AANAT, GUCA2B, GAS6, TGFA, ADIPOQ, TNFSF14, EDN1, CXCL13, GDNF, CD34, APLN, GDF2, SEMA6D, EFNB1, WNT4, CLCF1, OXT, ADAM9, COL2A1, NODAL, CCL25, EDN2, WNT7A, NPPA, SHH, PROK2, IL9, GSTP1, DUSP18, FGF9, FGF10, NLGN3, DLL1, IL3, CDH1, NMU, NPNT, VEGFA, RGMA, FASLG, COL4A1, NMS, PLG, CCN2, INHA, CXCL3, FGF19, NCAM1, CCL27, C3, IL6, PROK1, ADAM17, CD24, EGF, NPPC, FGF23, INHBB, WNT11, PSEN1, CCL16, LAMB2, GNRH1, FLT3LG, DKK1, ADAM23, LAMB1, IL11, TPH1, EDA, NDP, TNFSF9, IFNW1, CRH, AGRP, TAC4, TNFSF8, NXPH3, GHRL, TNFSF4, CALCB, CCL8, IL22, ADAM12, NID1, PENK, CXCL6, IL1A, IL17A, BMP15, FGF2, TGFB3, PRL, CD70, TNFSF18, SOST, CCL20, IL23A, CCL13, BMP2, ADAM15, CRIPTO, FGF4, F2, HLA-C, ULBP2, PDGFC, TNFSF13B, ICAM1, OSM, UCN2, LEP, TGFB2, NLGN1, PNOC, PLAT, LHB, PPBP, INSL3, PTHLH, PPY, ADM2, FGF1, IL20, CFH, RLN3, SERPINC1, VEGFC, CCK, COL5A3, PROC, NRG1, TNFSF13, EFNB3, PDYN, EDN3, IL18, SEMA3E, SERPINE2, CHAD, PDGFB, F9, THBS1, EREG, AGRN, BMP10, CXCL5, GDF7, NMB, HCRT, DKK2, CXCL1, ADCYAP1, CXCL10, PODXL2, PRND, IFNL1, MST1, A2M, RLN2, KNG1, NLGN2, KISS1, CCL5, IL4, CCL24, LTB, NGF, JAG2, PTGS2, BMP4, CCL22, ANXA1, GDF11, TNFSF15, EFNB2, LAMA1, THPO, ZP3, IHH, CCL23, FGF7, SLIT2, TNFSF10, GUCA2A, PF4, TAC1, BTC, FGF3, CCL4, IFNL2, AVP, VIP, GALP, IL17B, SCT, LIPH, RARRES2, IFNL3, RLN1, NPW, IL7, IL15, FN1, VCAM1, MLN, SST, TFPI, HBEGF, PGF, NPB, THBS2, HAS2, CSF2, PMCH, CXCL12, IFNG, CCN1, CGA, CCL3, TF, GDF5, VEGFB, XCL1, CCL7, ICAM3, IL13, FGA, HLA-B, NTN1, CCL26, NTF4, CCL28, RSPO1, CX3CL1, TSHB, IL31, GDF6, GCG, C5, PDGFA, TNFSF11, EFNA4, SERPING1, GPI, INHBA, PRLH, NAMPT, TRH, IL19, CSF1, WNT5A, GHRH, EFNA5, BMP6, CALR, HGF, RTN4, CCL19, SEMA7A, CD55, ANGPT2, AREG, CXCL11, HSP90B1, SPP1, MMP13, CCL11, ARTN, NXPH1, LAMC2, COL1A1, PTDSS1, CCL17, GAL, RELN, NTF3, RSPO3, WNT3, INSL5, GPHA2, FGF22, CCL21, GIP, INS, GAST, REN, SEMA3B, KITLG, EFNA2, JAG1

Column: ncomms8866-s3.xlsx-HPMR-Receptor_ApprovedSymbol; ncomms8866-s3.xlsx-HPMR-Receptor_HPMRSymbol
Caption: Supplementary Data 2Curated and putative ligand-receptor pairs in human
Genes (429): C5AR2, ERBB2, KLRC1, LRP11, RXFP1, MC5R, TNFRSF11A, HRH3, IL18R1, IL22RA2, MST1R, GIPR, ADGRL1, PLAUR, CMKLR1, SCTR, LRRC4C, IFNAR1, TEK, CCKBR, TNFRSF10B, ACKR1, EPHB4, ADCYAP1R1, NOTCH3, CALCRL, IGF1R, IL11RA, DCC, CX3CR1, MTNR1B, MCHR2, OPRM1, TNFRSF21, FZD10, GPR37, CSF2RB, NRXN2, ACVR1B, EDA2R, PTCH1, NTSR2, TNFRSF19, NRXN3, TNFRSF14, NPY2R, IL2RG, IL6R, GRM4, TACR3, AMHR2, FZD2, ITGAL, CD44, LRP1, ITGA2B, RTN4R, IL10RA, GALR1, CSF2RA, IFNGR2, NPSR1, CD36, PROCR, IFNAR2, BDKRB2, ALK, ITGB3, OGFR, TRHR, TNFRSF12A, BMPR2, EDAR, LIFR, ITGA6, ACVR2A, HMMR, AMFR, NRP2, LILRB1, UTS2R, BDKRB1, ACVRL1, KREMEN2, LPAR1, OPRK1, PLXNB3, TGFBR1, FSHR, IL12RB2, PTPRF, NPBWR1, IGF2R, HHIP, AVPR2, ITGA4, LRP6, NOTCH2, FGFR2, P2RY14, CRHR2, GFRA2, CCR3, PTH1R, ITGA9, ADIPOR2, RPSA, FZD1, CCKAR, NPR2, CCR1, NRXN1, ITGB2, EPHA6, IL4R, ROBO2, MGRN1, IL21R, ITGAD, KREMEN1, GLP1R, HTR4, EPHA2, VIPR1, SSTR1, MUSK, VLDLR, SELP, KISS1R, ITGAM, MAS1, PLXNB2, ACVR1, F2R, FZD4, EGFR, EPHB1, IFNLR1, TNFRSF10C, BOC, FZD7, TFRC, F3, ITGB4, F2RL2, FZD8, MERTK, C3AR1, NOTCH1, GPC1, EPHA3, TNFRSF10D, TNFRSF10A, MC1R, LEPR, GHR, IL17RA, ADGRG1, THBD, CXCR2, IL22RA1, GPR39, CCR9, CRHR1, TNFRSF1A, PLXNC1, ITGA5, PLXNA3, SDC4, CXCR3, TNFRSF8, FZD3, JMJD6, IL1RAPL1, KIR2DL3, ACVR2B, HTR7, GFRA1, TNFRSF13C, NPFFR1, IL10RB, ERAP1, ITGAX, ACVR1C, ERBB4, IL2RA, OXTR, OSMR, EPHB2, IL17RB, KIR3DL2, KIR2DL4, HCRTR2, NMUR2, NPY5R, IL6ST, EPHA8, OPRL1, NTRK1, RAMP1, PROKR2, EPHA4, CCR7, EPHB6, TACR1, FPR2, EPHB3, CXCR4, PRLR, TGFBR3, PDGFRB, F2RL3, SDC1, HTR1A, FGFR3, ROBO4, IL15RA, PLXNA1, ACKR3, IL20RB, AXL, APLNR, SCARB1, AVPR1B, CXCR6, LPAR4, PTH2R, NOTCH4, UNC5A, GHSR, AGTR2, NTSR1, PTPRS, IL13RA1, ITGB7, EPHA5, ITGA8, KIT, MLNR, XCR1, HTR1D, ITGA11, FZD6, FLT4, TNFRSF1B, GPR135, ITGAV, CXCR5, IL31RA, HTR1F, RXFP2, LDLR, TNFRSF6B, BAMBI, FGFR1, NPY1R, TYRO3, TACR2, PLXNB1, C5AR1, TIE1, ITGA3, ITGAE, GCGR, NTRK3, LRP5, LRP8, GALR3, QRFPR, IL12RB1, ADIPOR1, AGTR1, NPBWR2, ITGA1, SSTR5, CCR6, MRGPRX2, SELL, GRPR, SELE, F2RL1, ITGB6, FPR1, ITGA7, NEO1, FLT1, BMPR1A, CCR2, HTR6, TGFBR2, CNTFR, SSTR3, PTPRZ1, IL1R1, ITGB1, KLRK1, SMO, PTCH2, FLT3, HRH4, GALR2, GLP2R, VIPR2, IL23R, TSHR, LPAR2, SORL1, TNFRSF11B, PLXNA2, RAMP2, PLXND1, HCRTR1, HTR1E, ERBB3, CRLF1, FZD5, GUCY2C, EDNRA, EPHA7, KLRD1, IL3RA, RXFP3, IL9R, LHCGR, IFNGR1, CXCR1, HTR1B, NPR1, RYK, PLXNA4, LTBR, CCR5, EDNRB, DDR1, OPRD1, NMUR1, NMBR, MPL, ATP6AP2, KIR2DS4, TRAF2, HTR2A, SSTR2, LGR5, TNFRSF9, PTGDR2, GFRA4, PRLHR, GHRHR, CSF1R, MC3R, MET, CD47, TNFRSF4, KIR2DL1, TNFRSF17, PDGFRA, SORT1, SDC3, NPY4R, NRP1, IL1RAP, NCSTN, DDR2, TNFRSF13B, INSR, ITGA2, ROBO1, UNC5C, CD151, HTR5A, HTR2B, ITGB5, CDON, KLRC2, IL20RA, TNFRSF18, GNRHR, CALCR, FAS, NTRK2, IL7R, CSF3R, HRH1, GFRA3, CCR8, FGFR4, LGR4, RET, KDR, CCR4, NGFR, TNFRSF25, EPHA1, IL2RB, HTR2C, MC2R, CD27, ITGA10, FZD9, CCR10, EPOR, ACKR5, SCARF1, GPR37L1, AVPR1A, ATRN, LRP2, BEX3, ROBO3, NPFFR2, ROR2, BMPR1B, PROKR1, SSTR4, ITGB8, NPR3, MTNR1A, KIR3DL1, RXFP4, MC4R, IL5RA, HRH2, CD40, MCHR1, IL1R2, SDC2, LINGO1, IL13RA2

Column: ncomms8866-s3.xlsx-IUPHAR-Ligand_ApprovedSymbol; ncomms8866-s3.xlsx-IUPHAR-Ligand_IUPHARSymbol
Caption: Supplementary Data 2Curated and putative ligand-receptor pairs in human
Genes (203): CALM1, VIP, PPBP, NTF4, DEFB4A, CCL1, OSTN, EPGN, NTF3, PENK, CSH1, KNG1, CXCL11, PROK1, CCL14, CXCL5, VEGFB, TNFSF10, NPS, CD40LG, THPO, NRG3, RPS19, NRG1, WNT5A, CCL15, CCL24, CXCL1, CX3CL1, NRG2, CSHL1, QRFP, EPO, PSAP, RSPO2, AGT, CCL2, NRG4, GIP, INSL5, POMC, EREG, TNFSF11, GH2, VEGFC, APLN, LEP, NPB, GHRH, PPY, GRP, NPVF, TSHB, RSPO3, TNFSF14, CXCL10, OXT, NPPB, TNFSF12, PNOC, ADM, ANGPT4, PTHLH, SST, CXCL9, C3, CXCL6, NPY, CCL19, TGFA, EDA, GALP, GH1, CCL21, CCL11, C5, CXCL3, PROS1, CSF3, XCL1, BDNF, TNFSF18, IL5, CD70, KITLG, PROK2, UCN3, RLN3, FASLG, CXCL12, CSH2, GAL, GAS6, LTA, DEFB4B, RLN2, PDGFC, INS, ALOX5AP, CALM2, NMS, CCL13, HGF, NTS, CAMP, PRLH, EGF, CXCL2, ADM2, FLT3LG, AGRP, NMU, INSL3, GNRH1, CCK, CSF1, UCN, NPPA, MST1, CCL4, CORT, SCT, LHB, EDN1, CCL28, GCG, CCL25, IL3, CCL17, UTS2B, CSF2, WNT3A, RLN1, KISS1, EDN2, RSPO1, CALM3, CCL22, VEGFD, BTC, TNFSF9, PMCH, IGF2, CALCA, APP, ANGPT1, CCL23, HBEGF, CALCB, XCL2, FSHB, TAC3, NMB, MLN, NPFF, EDN3, IGF1, CCL26, CCL20, SAA1, AVP, TNFSF13B, TNFSF4, NGF, BTLA, PDYN, CXCL8, HCRT, TNFSF8, CCL16, IAPP, TNFSF13, CRH, ADCYAP1, PTH2, RSPO4, PRL, GNRH2, WNT4, CCL3, VEGFA, AREG, UCN2, UTS2, HEBP1, TAC1, CXCL13, NPW, RARRES2, NPPC, TNF, GHRL, CGA, CCL7, ANXA1, TNFSF15, PYY, CCL5, CXCL16, CCL27, YARS1, ARF1, CCL8

Column: ncomms8866-s3.xlsx-IUPHAR-Receptor_ApprovedSymbol; ncomms8866-s3.xlsx-IUPHAR-Receptor_IUPHARSymbol
Caption: Supplementary Data 2Curated and putative ligand-receptor pairs in human
Genes (177): EGFR, RXFP2, GALR1, NPBWR2, PROKR2, CCR8, NPBWR1, CCR9, FSHR, TNFRSF25, PLD2, NMUR2, TNFRSF17, SSTR4, INSR, CCKBR, TEK, VIPR2, GALR2, CX3CR1, PTH1R, TNFRSF9, GCGR, CXCR2, AGTR2, FLT1, TNFRSF10A, NPY4R, MST1R, NMUR1, SSTR2, EDNRB, CXCR4, CD27, MRGPRX2, CSF3R, PRLR, TNFRSF8, MRGPRX1, GLP2R, BDKRB1, NTSR1, MC5R, FPR2, IL3RA, GRPR, TNFRSF13B, PDE1C, IGF1R, C5AR1, GIPR, NTRK3, PDE1B, GPR75, MC3R, NPY5R, OPRM1, ACKR3, CALCR, MPL, MET, TNFRSF18, EDNRA, KISS1R, EPOR, KDR, EDA2R, MERTK, MCHR2, TACR1, AXL, TNFRSF4, FZD6, FLT4, RXFP4, GHR, BDKRB2, MC2R, NMBR, PROKR1, NPR2, UTS2R, GALR3, FLT3, AVPR1B, VIPR1, PTH2R, SSTR1, XCR1, LEPR, OPRD1, OXTR, CXCR1, CCR4, LGR6, GPR37L1, AVPR1A, ERBB3, HRH4, LTBR, SSTR3, TNFRSF1B, FAS, TNFRSF1A, LGR4, NPR1, KIT, TNFRSF12A, NPFFR2, CCR10, CXCR3, MCHR1, FPR3, PDE1A, SSTR5, MYLK, C5AR2, OPRK1, MYLK2, TNFRSF11A, CCR7, TACR3, CRHR2, CXCR5, C3AR1, TNFRSF14, MC1R, LGR5, CCR5, HCRTR1, CCR1, CSF1R, ACKR4, TNFRSF13C, CD40, CCR3, SCTR, ADCYAP1R1, CXCR6, AVPR2, NTSR2, MC4R, GLP1R, TYRO3, TACR2, TSHR, EDAR, AGTR1, RXFP1, ERBB4, RXFP3, QRFPR, CSF2RA, CCR6, IL5RA, NPR3, CMKLR1, NGFR, GPR37, ALOX5, NPY2R, CCR2, GNRHR, MLNR, LHCGR, NPFFR1, CMKLR2, OPRL1, PRLHR, NPSR1, TNFRSF10B, FPR1, HCRTR2, CCRL2, CRHR1, GHSR, APLNR

Column: ncomms8866-s3.xlsx-HPRD-Ligand_ApprovedSymbol
Caption: Supplementary Data 2Curated and putative ligand-receptor pairs in human
Genes (515): DHH, EDIL3, LAMA2, KLK3, PLAU, UCN2, HSP90B1, AFDN, COL2A1, NXPH2, CCL14, TG, SFTPA2, VEGFB, ADAM9, IFNB1, ALB, HGF, C1QTNF5, NPW, CCN2, FGF17, BTLA, COL14A1, WNT2, CCL28, F10, IL38, SPINT1, GDF6, SERPINC1, INHBC, NTN3, TNF, BMP7, UTS2B, EGF, SEMA7A, ASIP, HCRT, PDGFD, WNT5A, OXT, SERPING1, GPI, XCL2, TGFB1, VEGFA, NRTN, HBEGF, IL6, C4BPA, SHBG, PRL, COL4A2, PLG, BDNF, EFNA3, CSF1, FGF8, PRND, LIN7C, CUBN, LACRT, CXCL12, ANOS1, FLT3LG, CCL7, EFNA2, SST, ANGPT4, FN1, IL3, DEFB103A, PDGFB, CORT, LTF, IFNA5, MBL2, RPS19, RAET1E, COL4A1, MATN1, IFNW1, CSH1, INS, EPO, PODXL2, REN, LPL, APOE, CCL16, KRTAP4-12, APP, HLA-E, ADAM2, ICAM5, GCG, CPAMD8, CCL22, PLA2G10, IL12A, LAMA5, NLGN1, ADCYAP1, ORM1, VTN, THBS1, IL20, RLN1, IFNA2, NLGN3, IFNL1, BTC, DLL4, EFNA4, CCL26, PROS1, DLL1, ADAM17, FSHB, CALR, ANXA1, RPH3A, DCN, BMP15, UCN, LRP1B, VIP, IGF2, LRPAP1, LY86, ICAM2, NRG1, PPBP, PODXL, SEMA3B, LTB, TAC3, SFTPA1, IL11, FGF13, IL10, VCAN, PSEN1, RIMS1, SLIT2, FGF6, TAC1, GSTP1, CSF3, ARF1, COL5A2, MFNG, TNFSF14, IL24, TGFB3, SPINK1, A2M, MMP9, EFNA5, XCL1, NRG3, FGF5, GNAI2, PRLH, IL17A, IL5, CCL27, PTGS2, NCAM1, FGF1, MMP13, DEFB1, CALM3, TNFSF13B, INSL3, OLFM2, EDA, IL13, CCL3L3, SEMA4A, IL9, EFNB1, TIMP2, CCN1, COL8A1, HLA-G, NPY, HLA-A, MDK, JAG2, NTS, CCL5, PRSS23, IL22, BMP2, PLTP, KNG1, KISS1, NPPB, COL4A4, IL4, OSM, IL19, TNFSF11, B2M, CDH1, TNFSF10, HLA-B, RLN2, TNFSF15, WNT4, SELPLG, IHH, LAMA3, IFNA1, TSHB, CXCL10, CXCL6, TNFSF18, CX3CL1, COL9A3, CXCL8, CRH, RELN, JAG1, PSPN, CCL25, EFNB2, HLA-C, TGFA, POMC, CNTN2, IL1B, BMP5, INHBA, COL1A1, IGF1, IFNL3, AHSG, THPO, GAS6, CXCL16, ITIH2, GIP, AVP, NMS, IAPP, ADAM28, L1CAM, CD70, SAA1, EREG, RTN4, VCAM1, SORBS1, BMP6, FASLG, WNT7A, SEMA3F, PTMA, PON2, LGALS3BP, NID2, CTF1, CRIPTO, HRG, IL18, CGN, CCL19, CCL15, C5, GHRL, CD55, C1QA, IL1A, CCL17, ITGB3BP, CXCL11, EDN2, GNRH1, NXPH3, NTF4, MADCAM1, FGF10, AREG, GH1, RIMS2, PROC, ALOX5AP, NPNT, HP, RLN3, MUC7, GNAS, C4B, F8, F11, PDGFA, PSAP, FGF23, PTH, IL16, CALM1, IL1RN, COL9A1, CAMP, GRP, ANGPTL1, LPA, SCGB1A1, MMP1, TNFSF12, PIP, SERPINA7, NLGN2, LEP, OMG, TNC, HSPG2, KITLG, NRG2, F7, CXCL3, GDNF, SYTL3, C4A, ADM, ADAM10, LTBP3, ANGPTL3, PYY, EDN1, LHB, IL23A, HRAS, IL15, NGF, COL4A5, VEGFC, CXCL1, PDAP1, CD40LG, COLQ, PDX1, CCL20, C1QTNF1, LTA, TNFSF8, FBLN2, COL1A2, VEGFD, CLCF1, APOB, NMB, IFNL2, MST1, NPFF, NXPH1, COL9A2, LTBP1, SCGB3A2, WNT3A, EFNB3, PTN, COL4A3, EBI3, OBP2A, CNTF, FGF3, AGT, INHA, SLIT1, DEFB4A, IL7, PMCH, SEMA4F, IFNG, COL3A1, ACE, FGF18, GUCA2A, GH2, APLN, EFNA1, LAMA1, TAC4, PTH2, CCL23, TIMP3, CSF2, CCL24, PF4, SCT, DKK1, GAL, SFRP1, ANGPT1, FBLN1, CALCA, F12, IL21, ICAM1, ICAM4, COL11A1, PNOC, COL5A1, GNB3, HSPA1A, ARTN, CGA, CFH, F2, PDGFC, SERPINE1, APOD, NPPC, CCL11, WNT3, IFNA8, RBP3, NTNG1, ADIPOQ, LCN1, PGF, IL2, CXCL13, CCK, CXCL2, PLAT, GZMB, IL25, TNFSF9, TSLP, CXCL9, CCL18, UTS2, NPPA, GUCA2B, COL18A1, BST1, SEMA4D, PPY, FGF19, CCL21, CCL3, TNFSF13, BMP4, SEMA3C, TRH, TNFSF4, WNT1, CCL8, INHBB, GHRH, LCN2, FGF9, SEMA3A, COL4A6, SCGB3A1, UCN3, FGA, GDF11, SPP1, VWF, EFEMP2, SHANK1, CXCL5, AZGP1, EDN3, AMH, SLIT3, CCL4, NMU, SEMA6D, MMP7, TGM2, FGF4, MLN, CALM2, IL12B, MMP12, UBA52, IL27, AGRP, GDF5, NRG4, LIF, MSTN, ICAM3, C3, SERPINA1, FGF7, CCL13, NTN1, F9, NTF3, NPB, FGF2, TF, NID1, TGFB2, TIMP1, CCL3L1, PTHLH, SHH, CD24, LIPC, CCL2, GDF9, IL17B, DKK2, ANGPT2, CCL1

Column: ncomms8866-s3.xlsx-HPRD-Receptor_ApprovedSymbol
Caption: Supplementary Data 2Curated and putative ligand-receptor pairs in human
Genes (498): SORT1, COL13A1, OPRM1, MST1R, LTBR, CSF2RA, OSMR, ACVR2A, ITGB6, SLC16A2, FZD1, CRHR1, ERG28, PDGFRA, EPHB3, IL27RA, NPBWR2, TGFBR1, CD53, LRRC4C, RYK, ADRB3, EPHB2, NMBR, ADGRL2, HTR2C, RAMP2, CNR1, NPR3, FZD6, ACKR2, MERTK, SCTR, CCR5, MLNR, RTN4RL1, RTN4R, ITGA2, CALCRL, ACVRL1, EPHB1, NPR1, FLT4, IL13RA2, ST14, EPHA5, RHAG, IL22RA2, SORL1, TNFRSF4, AXL, MAG, ALK, LEPR, CNTNAP1, EDAR, LRP5, CSF2RB, KIR2DS4, FGFR4, PTH2R, MTNR1B, ADORA1, NEO1, LILRB1, EPHA6, NPR2, IL3RA, SDC2, ITGB8, IL1R2, IL10RB, CRHR2, NOTCH1, GNRHR, EPHA3, CXCR2, DRD2, SSTR3, EPHA7, GPC1, CD151, ADCY8, IL15RA, KCND2, KIR2DL4, MCHR2, GFRA2, MRGPRX2, PLXNA1, F2R, CATSPER1, ITGA9, FPR2, RXFP1, BMPR1B, NTSR2, NPFFR1, FGFR2, TNFRSF11B, APLNR, HCRTR2, KISS1R, KIR2DL1, NECTIN1, IL2RA, ROR2, IL2RB, GPC4, CD82, EPHA4, GLP2R, CXCR3, ADRA2A, UNC5C, MC3R, ADORA2B, F3, NTSR1, IL9R, IL7R, ERBB2, KCNJ4, CD180, TLR1, GHRHR, TNFRSF12A, KLRC1, KIT, IL20RB, IL20RA, CCR6, EPHB6, HCRTR1, CXCR6, KCNJ15, ROBO1, IGF2R, KIR3DL2, PLAUR, CNGA2, GIPR, CCKBR, IFNGR1, MIP, ABCA1, ITGAL, NMUR1, PTPRF, FCER1A, CCR3, P2RY12, DYSF, CXCR4, F2RL1, SSTR1, ADGRB2, THBD, GRPR, MARCO, GLP1R, SSTR5, IL17RB, FLT3, NECTIN3, MYLK, PRLR, IGF1R, EDA2R, SSTR2, AGTR2, IL17RA, CLDN2, NRSN1, NECTIN2, NPY4R, TNFRSF25, ASGR2, PTGIR, KLRC2, MC2R, PTGDR, IL5RA, FCGR1A, KREMEN1, CSF1R, CD47, CD27, NRXN3, FZD8, UTS2R, ITGB2, PHEX, SDC3, ITGA4, TACR2, TFRC, TFR2, C5AR2, RPSA, HRH4, CELSR1, TNFRSF8, NTRK3, ITGA1, AMFR, IL18R1, NRCAM, ACVR1B, RXFP2, CD46, MPL, LHCGR, NMUR2, LPAR3, NPY1R, TGFBR3, F2RL2, CNTNAP2, FPR1, EPHB4, HTR2A, ROBO2, GHSR, CD36, ALOX5, NTRK2, KCNQ5, MMP24, NTRK1, DDR1, ACVR2B, MUSK, ITGA3, KEL, NOTCH2, OPRD1, CD177, CCR1, SLC2A2, CSF3R, ADRB2, PTPRZ1, TNFRSF17, TNFRSF18, ADGRL1, IL13RA1, EPOR, GPR151, SCARF1, FGFR1, EPHA2, IL1R1, CD44, CAV1, FGFRL1, TNFRSF13B, DCC, ITGA5, EDNRA, CACNA1C, RXFP4, ERBB4, PTPRM, TNFRSF6B, F2RL3, PTH1R, OR1G1, SELP, GP1BA, CD93, TYRO3, GRM1, IL23R, AVPR1A, CDH5, IL18RAP, PTPRB, LINGO1, TNFRSF10B, CD9, LRP6, RET, CALCR, IL6ST, MC5R, ERBB3, SORCS3, EPHA8, CD63, GRM4, MCHR1, PROCR, BDKRB2, ITGB5, PECAM1, NRP2, ITGAX, GALR2, IL10RA, CD40, ITGA2B, TRAF2, AVPR2, GRIN2C, BMPR2, MFRP, CHRM3, TMEM222, IL21R, CR1, GFRA1, HFE, HLA-F, IL2RG, CD72, PTPRA, KDR, TLR2, TSHR, BMPR1A, TMPRSS6, CDH10, LILRB2, GHR, PDGFRB, ART1, PTPRS, ITGAM, FXYD6, CNTN1, TGFBR2, BCAM, TNFRSF13C, EDNRB, NT5E, ACKR4, NPY5R, SLC37A1, GUCY2C, TACR1, NECTIN4, CCR8, MTNR1A, MAS1, KCND1, CCKAR, CD1A, IL12RB1, CLDN4, SELL, CD1B, TACR3, C5AR1, MC1R, IFNAR1, ITGAV, GRM3, PRLHR, PLXNB2, PVR, GRIN2D, EPHA1, TSPAN1, NGFR, TRHR, TLR9, ACVR1C, ASGR1, NPY2R, LRP8, TNFRSF1B, ADCYAP1R1, CHRM1, IL4R, VTCN1, OXTR, NOTCH4, NRP1, NOTCH3, XCR1, IFNAR2, NPBWR1, ITGB1, GFRA4, SCARB1, SDC1, KCNQ3, VIPR2, EGFR, CLEC4M, VLDLR, FLT1, SELE, PLA2R1, PLXND1, ATP6AP2, FSHR, CXCR5, NRXN1, KCNJ10, IL22RA1, KCNA3, TNFRSF1A, FAS, TNFRSF14, GALR1, TNFRSF10A, HHIP, IL36R, GFRA3, ADCY1, LRP2, PTCH2, INSR, IL12RB2, OPRL1, SCN8A, CSPG4, F11R, PLXNB1, MC4R, RHBDL2, ENG, LDLR, TEK, KLRD1, AVPR1B, CCR10, PTPRU, CXCR1, MET, DDR2, ITGAD, TNFRSF11A, SSTR4, FGFR3, TNFRSF10C, PLSCR4, IL6R, PLD2, VIPR1, CRLF1, LRP1, APLP2, KCNN4, IL1RAP, AQP1, GRM5, NCSTN, ITGA8, CCR2, GUCY2D, TRPC3, IFNGR2, ADRA2B, NPFFR2, TNFRSF9, ITGB7, CCR9, KLRK1, PDE1A, AGTR1, ACVR1, AMHR2, FZD5, TNFRSF10D, LMBR1L, HMMR, PTCH1, ITGB3, TLR4, LIFR, SDC4, PLXNC1, GRM7, ACKR1, ORAI2, C3AR1, CCR4, NRXN2, CCR7, KIR2DL3, FZD9, CX3CR1, ADIPOR2, IFNLR1, GCGR, DLK2, HTR6, RAMP1, CD28, CD4, IL11RA, KIR3DL1, ITGAE, ITGA6, CNTFR
